Paper: PMC7672044
Gene lists read by software from the paper's tables and supplementary files (Rummagene). Names were converted to human gene symbols, whatever the organism studied; row order is not kept.

Column: Table_1.XLSX-Step1-Gene_Symbol
Caption: prevented overexpression of a large number of cytokines (Figure 8A; list of genes in **Supplementary Material**)  Click here for additional data file
Genes (57): CCL1, CCL11, CCL13, CCL15, CCL19, CCL2, CCL20, CCL24, CCL25, CCL26, CCL27, CCL28, CCL3, CCL5, CCL7, CCL8, CD53, CD58, CXCL13, IL10, IL10RA, IL12A, IL12RB2, IL13, IL13RA1, IL13RA2, IL15, IL16, IL17B, IL17F, IL17RC, IL17RD, IL18RAP, IL1A, IL1B, IL20RB, IL22, IL22RA2, IL23A, IL24, IL25, IL2RG, IL32, IL33, IL34, IL36B, IL36RN, IL37, IL4R, IL5RA, IL6, IL6ST, IL7, IL9R, TIMP1, TNFAIP3, TNFAIP6
